Paper: PMC12650735
Gene lists read by software from the paper's tables and supplementary files (Rummagene). Names were converted to human gene symbols, whatever the organism studied; row order is not kept.

Column: biomedicines-13-02812.nxml-Table_2-Gene
Genes (13): ZFHX3, FAM131B, MUC16, WNK2, PREX2, TCF12, TP53, SH3GL1, TCF7L2, APC, FAM135B, RNF213, IRS4

Column: biomedicines-13-02812.nxml-Table_3-Gene
Genes (9): APC, TP53, ERBB3, KRAS, SMAD4, PIK3CA, CDKN2A, PTEN, ERBB2
